Paper: PMC7905261
Source: Rummagene, which extracts columns of genes from supplementary tables. Genes are given as human symbols even where the study used another organism, and not in the table's order.

Column: mmc1.docx-3-TFBS_Class
Genes (26): PBX1, NR2F1, RELA, ELF5, MEF2A, NKX3-1, PPARG, IRF2, FOXI1, SRF, HNF4A, GABPA, CREB1, NR3C1, REST, ESR1, HNF1A, SPIB, TEAD1, NFKB1, NFIL3, ELK1, NHLH1, FOXF2, HLF, ELK4
